Gene lists read by software from the paper's tables and supplementary files (Rummagene). Names were converted to human gene symbols, whatever the organism studied; row order is not kept.

Genes (7): CDKN2D, GAPDH, NANOG, POU5F1, SOX2, TCEAL1, TNS3
Column: cells-09-00089.nxml--Gene
Caption: II alpha-1 (COL2A1), and GAPDH as the internal control. Primer sequences are shown in **Table 1**  Primer sequence used in real-time polymerase chain reaction (PCR)TNS3SOX2NANOGOct-4C-mycp16p19p21CDC25Cyclin EGAPDH

Paper: PMC7017379
